Source: Rummagene, which extracts columns of genes from supplementary tables. Genes are given as human symbols even where the study used another organism, and not in the table's order.

Genes (9): TNFAIP6, SLFN11, CPVL, GBP4, PPP1R3C, SPRR3, KRT23, PLEKHA6, CD3D
Column: 12885_2024_Article_12790.nxml-Table_1-Gene_name

Genes (37): CD40, IL2RB, IL10, PDCD1LG2, KIR3DL1, TNFRSF25, HAVCR1, TNFRSF12A, LGALS3, PDCD1, BTLA, BTNL2, TNFSF18, CD96, TNFSF9, TGFBR1, CD276, PVR, TGFB1, LAIR1, FGL1, CD24, TNFSF4, NRP1, CEACAM1, HHLA2, VTCN1, CD160, LAG3, ICOS, TNFRSF14, CD200, TMIGD2, ICOSLG, CD80, CD44, LGALS9
Column: 12885_2024_12790_MOESM1_ESM.docx-0-Gene_name

Genes (126): PTGDS, VIM, CXCL12, MT2A, GGT6, KRT7, SYT8, UBE2E2, HAS3, EPN3, SYTL1, GFPT2, FAM20C, BCAS1, FAM20A, TBX3, GAS6, HLA-DQB2, LPXN, MT1G, TNC, SLC43A3, APOL3, FABP6, BHMT, GPR160, TMC7, ADAMTS4, BNC1, PTPRR, GNB4, SPINK1, SPRR3, DEGS2, SSH3, DPT, VSIG2, GPR68, CD3D, EGR2, VIPR1, COL6A2, EFEMP1, PAPSS2, SNAI1, KLHDC7A, SLC14A1, HSD17B2, PHF19, HPSE, PPP1R3C, FPR1, EMP3, CLCF1, FKBP5, ZNF440, SHH, CYP4F8, IFI6, HSD11B1, PLEKHH1, SIRPA, DHRS2, FAM3B, BTBD16, PDE4B, CDC25B, SLFN11, SLC2A3, KRT23, AQP3, MT1M, ADA, SPHK1, CTSE, PRRX1, GBP4, CAPS, IFITM2, CRTAC1, FAM3D, SERPINE2, AXL, ANXA10, TRAK1, EMX2, PPFIBP2, CYP4F12, MAOA, ZBED2, MMP9, CD163, TRPV2, ADAM19, VTCN1, GATA3, SLC44A4, PARVB, TWIST1, MT1E, FOXA1, CXCL1, EPHB6, CILP, TNFAIP6, TMC4, SERPINE1, PLAUR, CYP3A5, SNCG, PLEKHA6, GOLT1A, F3, CPXM1, CPVL, TSPAN4, MSC, NNMT, PDLIM4, OLFML2B, SORL1, P2RY6, MPP1, AQP9, CAPN5, HMGCS2
Column: 12885_2024_12790_MOESM1_ESM.docx-1-Gene_name

Genes (64): LAG3, PDCD1LG2, CD200, ICOSLG, CD160, CD40LG, CTLA4, ICOS, SIGLEC15, IL10, NECTIN2, CD27, LAIR1, NRP1, TNFRSF18, TNFRSF14, CD200R1, KDR, CD48, CD274, HHLA2, BTLA, TGFBR1, PDCD1, CD47, TMIGD2, CD86, CD80, PVR, TNFRSF25, TNFRSF9, LGALS9, IL10RB, IDO1, STING1, TGFB1, CD28, CD244, CD44, HAVCR2, ADORA2A, VTCN1, BTNL2, CD24, SLAMF1, CD96, FGL1, CEACAM1, VSIR, TNFSF18, TNFRSF12A, TNFRSF4, KIR3DL1, HAVCR1, TIGIT, TNFSF4, CD40, CSF1R, IL2RB, TNFSF14, TNFSF9, CD276, LGALS3, IDO2
Column: 12885_2024_12790_MOESM1_ESM.docx-3-Gene

Paper: PMC11331755
